Paper: PMC7469436
Gene lists read by software from the paper's tables and supplementary files (Rummagene). Names were converted to human gene symbols, whatever the organism studied; row order is not kept.

Column: KADI_9_1798613.nxml--Gene_name
Caption: SGBS (Figure 2(c,d)). PPARg gene expression was unchanged in both cell types between conditions (**Table 2**)  List of genes whose expression has been evaluated in 3T3-L1 and SGBS. Gene function, change in expression, fold change and p-value are reported for genes expressed in cells treated with chronic insulin as compared to untreated cellsFASNSREBF1LPLADIPOQLEPELOVL6IL1BIL6PPARgPPARαCD36CIDEACEBPαPNPLA2
Genes (14): ADIPOQ, B2M, CD36, CIDEA, ELOVL6, FASN, HPRT1, IL1B, IL6, LEP, LPL, PNPLA2, PPIA, SREBF1

Column: KADI_9_1798613.nxml--Gene
Genes (11): ADIPOQ, CD36, CIDEA, ELOVL6, FASN, IL1B, IL6, LEP, LPL, PNPLA2, SREBF1
